Source: Rummagene, which extracts columns of genes from supplementary tables. Genes are given as human symbols even where the study used another organism, and not in the table's order.

Genes (6): C2 C3 C4A C5 C6 C7
Column: zjv3745.nxml--MAb
Caption: to F. In line with these observations, SPR kinetics and affinity parameters, summarized in **Table 2**  Affinity of antibodies to sE2aC2C3C4C5C7AP33Fab C2Fab AP33IgG1 isotype control

Genes (5): C2 C3 C4A C5 C7
Column: zjv3745.nxml--MAb_or_fragment
Caption: to F. In line with these observations, SPR kinetics and affinity parameters, summarized in **Table 2**  Affinity of antibodies to sE2aC2C3C4C5C7AP33Fab C2Fab AP33IgG1 isotype control

Paper: PMC4794675
